Paper: PMC12021041 (part 4 of 8)
Gene lists read by software from the paper's tables and supplementary files (Rummagene). Names were converted to human gene symbols, whatever the organism studied; row order is not kept.

Column: ADVS-12-2413819-s001.xlsx-Ovary-gene
Genes (1920): RBM12, NMT1, ERH, NEBL, SNRNP70, DDX5, MECR, FAM107B, ANXA6, POLG2, MLLT10, PON2, DDX27, STAT6, TMED3, EXOC4, SELPLG, CD44, SLC38A2, RIPPLY3, JAM2, CD300LG, JMJD1C, PAFAH1B1, CACHD1, PLEKHA5, LAP3, UBE2T, IGFBP2, BTBD6, CDH11, MRPL57, CTBP2, ETS1, CCN1, RGS5, CALM3, FRMD8, EIF3M, NSD2, CSRNP1, PCF11, CCPG1, UQCRC1, APBB2, IFIT3, HIGD1B, TSPAN3, SPON2, PTPRJ, HNRNPUL1, TXNIP, APLP2, P4HA1, CTNNA1, MRPL12, PRSS23, S100A12, EGR1, LIFR, PNN, SP110, CHID1, EVA1B, WBP2, CDC37, JPT1, NAMPT, KARS1, SCAPER, EIF3D, FN1, CBX1, GPCPD1, UNC5B, FAM32A, DDX46, HNRNPD, TBC1D17, ARPC3, UBE2B, HCAR1, OSTC, RAB10, ALDOA, TCF7L1, RBCK1, AZIN1, SLC25A37, RUFY4, CD300LF, SSTR3, HERC4, CAST, PPFIBP1, PFDN5, NOL7, KIF20B, RNF19A, SEPTIN7, CAMK2N1, UBE2D1, MAP3K11, CDK2AP2, IRF2, RNF130, RUVBL2, TXN, BCL6, GABARAP, RELN, CHD3, USP7, PAM, ADK, UBA2, EZR, PRKG1, SERPINH1, POLR2I, KIAA1217, SDC2, MAP4K3, CTSW, CTDSPL, CLK1, SMIM10L1, FKBP7, ACOD1, DENND3, LGMN, INPP4B, MCM2, HSP90AA1, UBAP1, GRID2, PDIA6, PTPRCAP, BIRC5, NUP50, CDC50A, TCN2, RBPMS, CCT4, SESTD1, MYO9B, BCAR3, KRTCAP2, SELENOM, SERPING1, ITSN2, ATP5F1A, LDHA, ZNF521, TPCN2, LAMP2, PRKAG2, ANK2, PEAR1, ACOT13, CHCHD2, ARG2, FBN2, SPATS2, MBOAT7, POR, KLF6, NDUFB2, FYB1, BACE2, IRS2, DPT, SERPINB1, POLR2F, NCAPD2, DLK1, PCOLCE, APMAP, IL1R2, RABAC1, VCL, ST13, FRMD4B, ATF7IP2, VCAN, CITED2, ZBTB38, SLC49A3, TUBB6, CD81, AAK1, RHEB, CDK5RAP2, HPS3, MRGPRF, ELOB, TUBA1B, BUB1B, SYNCRIP, MFGE8, TMEM176A, RPN1, IL10RB, LAMB2, GNG11, CPXM1, SEPTIN11, NAGA, SRRM1, RAB5IF, RPL19, IRAK2, PPP2CB, LAPTM4B, LYN, RTKN2, DNPEP, GNAQ, GDI2, CTSK, MAML2, OS9, THOC5, FANCD2, CTSS, PTPN12, LAMP1, SRSF6, RIPOR2, PROX1, EXT2, PIK3CD, AFDN, LST1, COL11A1, VCP, ROMO1, NES, SYNE2, TMEM140, DOCK1, KDELR2, CDC42EP3, OLFML3, RAD50, OAS2, BASP1, HNRNPR, RNF10, PLTP, TIMP3, NCAM1, UBALD2, PSMB5, LUM, COLEC11, PROCR, RCSD1, FGFR1, PALLD, BGN, EEF1B2, IFNGR1, OGDH, RPL29, GJA1, MMD, SNTB2, CCDC93, STOX2, IRF9, BTG3, RBM25, SHISAL2A, VEGFC, RPS12, REEP4, PCDH18, HSPA8, BNC2, DENND2A, TBC1D9, GRK5, FDXR, RPL24, ABCB1, ACAP2, SKAP2, XRCC6, SUSD4, TPI1, SCP2, SMCHD1, CPE, KLHDC2, EIF5, POLR2A, PITPNC1, LOXL2, CORO1A, SMTN, EEF2, MYO1B, VAV3, NEXN, ARGLU1, SEC62, REST, DTX1, SPCS3, DKC1, NCF2, BSDC1, MGP, RPL12, ASAP1, INTS6, ARHGAP29, NDUFS4, LTBP3, ATP5PD, FCGRT, PRKCZ, ZNF276, LOX, ITGAV, NDUFS6, HNRNPL, BLOC1S1, SEC11A, KCTD12, ARPC5, AP2M1, KIFAP3, DHX40, HMGB2, UCKL1, CD93, RAB8B, FCN3, ANGPTL4, IQGAP2, SEPTIN12, SNX2, DSTN, MYH10, BTF3, JUN, CLDN5, DTX3, COXFA4, RAPGEF2, PRKCSH, NFKBIA, FGD5, KTN1, NR5A2, MMP1, SP100, PCMT1, PSMC3, CD74, TEX14, ATIC, EIF5B, ARHGAP25, FCHO2, SET, OSCAR, ADCY3, RBBP7, PLPP3, FIS1, STK17A, ELL2, ESAM, SIPA1, RPL26, HAPLN3, FANCA, SLC15A4, CCNB1, ZBED6, UBE2S, NCSTN, PDE3A, RNPS1, TRAF3IP3, TANC1, ERC1, PLBD1, NRP2, RPS9, EPS8, MRPS22, COL4A1, ROCK2, LY6E, EPB41L2, TG, DES, DEK, IGF1, SELL, KIF13A, PEBP1, PTK2B, MAP4K4, SSR1, EIF4A3, ELK4, YWHAB, ABTB1, SIPA1L1, MYO6, NUAK2, CDC20, ATP10D, NHERF2, CEP128, GALNT1, SCN1B, SRI, ALOX5AP, CCT6A, COL6A2, FRMD4A, BANF1, KIF20A, LGALS1, ADCY4, COL3A1, NDRG2, PLCB1, RABGAP1, CYBA, DPP6, XPO1, FAM20A, JAG1, VDAC1, RNASEH2C, PRKAR1A, EID1, PNISR, CHST15, LAPTM4A, FLRT2, PSTPIP1, CALM1, CCDC141, FBL, LSM6, PLAT, ITPR1, PLVAP, POSTN, LONRF3, DDIT4, ATP5F1C, COL13A1, DHRS3, NID2, CNDP2, TFPI, OSBPL9, TRIP11, TGFB1I1, KIF2C, FOXP1, SYTL3, EIF3K, PRELID1, PIMREG, KDELR3, FOSL2, COPB2, VMP1, ATXN7L3B, ADAM8, CYRIB, EMP3, SAE1, ARHGDIB, BMPR2, TLCD1, BEST1, NFE2L2, ITGAM, PNRC2, ATAD2, NUF2, ARHGAP26, DENND5A, ADAM15, EHBP1, APLNR, C8orf89, ADGRL3, EIF2AK2, ERGIC2, THYN1, FKBP9, RARA, EP300, PLXND1, HEXB, PRDX4, TAX1BP3, PLLP, RTN3, OGA, TAGLN2, COTL1, ABCA9, EIF3F, LAMC1, UBR2, WWTR1, NBEA, CCT7, PDAP1, CPNE3, ZDHHC18, EVI2B, CTR9, CD247, FILIP1, PSMB9, LAMA5, STK38, PIK3R1, PREX2, LACTB, COX4I1, F3, PRMT1, PTPRZ1, NAV3, GPX3, PTCH2, ZFP36, NUSAP1, KLHL2, RPL37, RING1, DOCK11, TERF2IP, CCNI, RPS14, VKORC1, MYBL2, RUNX1, COL14A1, IMPDH2, AP2A2, GIMAP8, CENPF, ARHGAP15, IER5, CXCL16, CD3E, PLA1A, EPAS1, HECA, SLA, PPP3CA, TSC22D3, PTPRA, ASF1B, S100A13, HOOK3, EMCN, AGPAT2, FHOD1, PDLIM2, ASIP, CD200, CSDE1, MYL12A, MICU2, EVL, UBB, MAFG, FAM220A, RPLP2, GDPD3, RPS28, CREM, LAMA2, NRP1, SPTBN1, SDHC, HJURP, METAP2, COL5A1, UTP6, RAN, NCAPG, PHIP, RAB24, RPL22, MCF2L, TIPARP, KANK3, KDM1A, DNAJA1, CENPX, ATRAID, SMAP1, KDM5A, NUP205, DBNL, C1R, ROBO1, FOXM1, IL4R, TM9SF2, SORBS2, COL18A1, CDK4, SNRPC, HSP90B1, DDX24, FLNA, HSPG2, GCSH, LIMCH1, GYG1, FKBP2, ITGB1BP1, RNASEH2B, GOLGA4, SSB, RPS13, DEFB1, MRPL51, IFNGR2, PDLIM1, ACTR2, MMRN1, ECSCR, PTAFR, GRM8, VDAC2, RRAGA, TUBB4B, ATP2A2, CBX3, PAPLN, DOCK7, TSPO, SDCBP, ARX, ADAMTS9, PTPRC, ARHGAP21, HSBP1, G0S2, CNN2, SLC39A7, TMEM120A, CALR, PLK3, SMC2, RHOJ, GNL2, LOXL1, BMP1, VAT1, U2AF2, RRBP1, CRYAB, PCBP1, ZSWIM6, MPZL3, NFIL3, AAMDC, JUP, NDUFA8, FAXDC2, TIPE1, DAAM1, CNP, PDCD5, ARF6, ADAMTS1, ADAP2, FOS, GSTA4, RPS10, GADD45A, KCNJ15, LUC7L3, CYRIA, SELENOH, NCOR1, R3HDM1, GNB1, CHN1, SYNPO2, HSPB1, PTGES3, PRCP, OSTF1, COL12A1, RPS23, RBMS1, STAB2, IL18RAP, ADAP1, ACOT7, TIE1, SNAP91, VAMP5, COL4A4, NAP1L1, UACA, RPL23, ALDH1L1, MATR3, VPS13B, RPL4, SHISA5, SUB1, PREX1, MCM7, C1orf162, TRIL, CANX, LMCD1, PHB1, PCSK1N, ICAM3, LAMB1, NCF4, P4HB, RNF213, PSMA2, CTNNB1, PBXIP1, PTP4A2, COPA, CHST7, CD109, PCDH7, PLEK, SUPT4H1, MCM3, ANTXR1, CNRIP1, IL6ST, ARPC2, HDLBP, CCND3, SOX5, CD47, REXO2, BRWD1, COL16A1, NTRK2, ADGRE5, DCN, TBC1D1, MYADM, ASPH, CCT8, SLC39A10, DDX60, USP47, USP34, HIRIP3, CCT5, AIF1, RBKS, MACROH2A1, DEGS1, R3HDM4, MYDGF, DOCK6, SIPA1L2, AHSA1, PLK1, RPS11, MAST2, GSK3B, SGK1, PSEN2, MFAP4, EIF1, RNF167, PSMB7, PHACTR4, CLIC1, PUM1, TYMS, CAP2, WIPF1, TMBIM6, HAPSTR1, TUBB, TNFRSF21, DDX3X, HMMR, GPX4, ARHGEF1, TPM3, PTPRB, LRRFIP1, RFTN2, HYAL2, ABCC9, C19orf53, EIF2AK4, COL5A2, PRDX5, INSR, ANXA7, PGD, SLC9A9, ARL15, RPL13, HECW2, MAZ, VPS8, PKIG, SF3B3, PTPRS, ATP6AP2, DZIP3, IMMT, RUBCNL, SEC61B, HSPA12B, PHLDB2, PSMB1, BUB3, OAZ1, TMTC2, VIM, ENPP6, TIFA, SLC22A17, MEA1, OGN, BUB1, NEDD8, IPO5, IFI6, SCO2, NUP85, PTK7, H2AJ, YBX3, ICAM2, S100A16, STARD13, GUCY1B1, LYST, PLOD2, MAP3K6, CD63, KIF11, CKAP5, CTSD, PTH1R, SH2D3C, MMP11, SOD3, GLUL, IL27RA, PTPRM, PUF60, TCF19, GPX8, GNA12, DOCK10, CWC15, TUBA4A, CLIP1, FAM162A, CBX5, PLBD2, SLC4A7, FXYD6, SRSF10, TMEM88, HNRNPC, CD48, KIF14, SLC2A9, GJA4, CEP112, FBN1, HID1, PPP1R14A, AGRN, ATP5PO, IVNS1ABP, ALDH1A1, ANXA2, COL4A2, GALNT18, CNBP, CAMK2D, NUCKS1, UBAP2, RPS6KA2, HLA-DQB2, TACC3, CYC1, INCENP, CMTM7, SDK1, CNPY3, ARHGAP6, DDX39B, NAV1, GPSM3, PDE1A, SSR2, GMFG, PLAGL1, NFE2L1, SERINC3, CD248, TACC1, ENPP2, HTRA1, LSM3, LRP1, TMEM60, ITGA7, NDUFA1, SORL1, OLFM2, PLCB4, PARP1, COL21A1, EIF6, ZMYND8, FBXW2, DAGLB, SPC25, AGA, RPS6KA1, BCAP29, VASP, BRD8, FBXL5, PPP1R12A, IRF7, FYN, ATP5F1B, HNRNPM, DHRS7, LAMC3, RALYL, HDGF, STMN1, CD82, UBA7, TEX261, SF3B1, PSME2, DNAJB1, GNG2, PTPRG, NGDN, ANO6, SERTAD1, TALDO1, OAZ2, STK24, FST, SMC3, SLIRP, PMP22, QKI, IP6K2, APOE, SLC35D2, RFLNB, SFRP1, SPARCL1, VAPA, ITGAL, HSPA9, ANXA5, LDB2, ZFHX3, GPRC5B, PRRX1, SRRT, MMP8, STAB1, SNX5, PSIP1, NMNAT3, RB1, CLK4, NME2, RFTN1, NFE2, ATF3, SPTAN1, ITGA9, C6orf62, PYGL, AARSD1, THRAP3, MGST3, RALGDS, TNFRSF1A, MAT2A, SEM1, SCARB2, DUSP1, EEF1G, ASPN, EIF4G2, SOX18, PTGIS, PLAU, ACE2, LAMA4, CCDC80, CADPS2, SMAD1, RYR2, PSMB6, CYTH2, SLC29A1, KIF4A, CNPY2, VWA1, RRAS, UBE3A, MAF, BIRC2, GTF3A, NOP56, HSPA6, RASA3, SNRNP200, PAK1, HSPE1, TOB1, SNX10, MICOS10, PSME1, ARHGEF3, VNN2, TMEM100, HADHA, RGS2, THBS2, SEPTIN8, GAS6, CHKA, COBLL1, NPR1, MXRA8, ACTN4, RANGAP1, NBEAL1, KLRG1, EPHX3, AFAP1L2, SRGN, DYNC1I2, LMOD1, ATOSA, ITSN1, TCERG1, MYOF, TPX2, MYH11, S100A4, RPN2, PRC1, EIF2S2, FAM171B, H2AC20, MDK, PTGDR, MXD1, PLEKHH3, UCP2, FLNB, CD3G, CGNL1, ARID4A, ANKRD10, WWOX, CELF2, SRP19, UBE2C, CCT3, RANBP1, CYP27A1, RILPL2, ESF1, FRYL, JAG2, ANXA1, ADGRL4, IFRD1, NANS, PRKCH, SSH2, PDE7B, MACF1, MYLK, LRP10, ATP5F1D, SCARB1, TOB2, NOS3, EMILIN1, CACNB2, LARP7, CHMP3, DYSF, GJA5, SEMA5A, COX17, PHAX, PRKCA, RPL7, ARHGEF12, MORF4L1, ADGRL2, CX3CL1, TREM1, LIG1, RAB23, ZC3H10, ENOSF1, TRIP10, OSM, MXD3, MMP25, AFAP1L1, CNTLN, KIF15, ARHGAP30, MEF2C, AKAP9, MAP3K8, ATP11B, DNAJC2, SSPN, NCKAP1, NUP98, CDCA3, P4HA2, TTC28, FLCN, SLC25A3, RGL2, BICC1, MESD, HNRNPA2B1, DBF4, PRR13, HBP1, PRPF40B, KIF22, RAB31, CBL, COL1A1, PGK1, SEC11C, HNRNPA1, DEDD2, MSRB3, MORF4L2, RAB11A, TRAT1, HEXIM1, TXNDC5, BTG1, COX5A, BIN2, SKP1, UBR1, FBXL6, DIAPH3, RPS20, RNASE6, SPAG5, FERMT2, TMEM258, EBF1, SEMA5B, RNF149, UBR5, B3GNT9, LEF1, LAPTM5, PSAP, CDC42, CXCL8, LIMD2, MASP2, FNBP4, BNIP3L, ISYNA1, SEC63, CIRSR, MMP2, IFIT2, RPS16, NUDC, ADAMTS4, ARPC1B, MCL1, PTPN13, SNRPB2, RAB13, SSRP1, TGFBR2, MAP4K2, NT5C3A, MAGI1, CLU, CNN3, ADGRE1, MTURN, LCP1, ATP1A1, SNRPN, SNAI1, SLC20A1, POLA2, WWP1, SNX9, GSTO1, PSMB10, DGKH, MEIS2, CENPK, STAT1, CCSER1, MEF2A, MFAP2, H2AZ2, SYS1, IGFBP5, DLGAP5, CEP290, MPDZ, RASIP1, TPM2, CLEC14A, SRSF7, BRD2, PMM1, AFG2A, GZMM, COX5B, FKBP3, AP3D1, ADGRF5, IER3, RPS6, PKM, GRN, TRIM28, GLIPR1, SASH1, EXOC6B, EZH2, ANKRD17, CHAF1A, SF3B5, XPC, COL6A3, EPS15, CDKN1C, FAM117B, FAM43A, CCNL2, ANO1, CC2D2A, NUP107, ILF2, TRPC6, RRM1, ATP5MC3, RACGAP1, FLT4, NDUFB1, LTB, AURKAIP1, PDIA3, CAPNS1, HSD11B1, TSHZ2, PDIA5, TK1, WARS1, P3H2, HMCN1, PRKD1, NUCB1, PRPF19, BCAM, DDX39A, SVEP1, MECOM, SAT1, TACR1, ARHGEF7, UPF2, MYZAP, JUND, TBX2, NDUFA2, HP1BP3, LMNA, ACTN1, NOTCH4, MCM6, NDUFS5, FRY, RBM17, NDEL1, EFTUD2, RPL10A, ZNF140, GPAT3, HCLS1, CD151, CEP295, AKAP7, RAPH1, CCND2, PECAM1, CFP, TCF4, ALAS1, MYL6, DOCK9, PRPF8, ACIN1, SLCO2A1, TPPP3, SECISBP2, ADGRG3, APBB1IP, DDB1, VPS13A, SDHB, MX1, FKBP10, BAG3, TUT4, TAGLN, CLTC, DAPK3, ZMYM2, ARMCX2, PABPC1, PSMA7, RHOC, RBBP6, PLK2, TCIRG1, USO1, HSPA5, PIK3CA, MGAT5, CTSF, GPER1, ACTG2, PHF20L1, AUH, REEP1, BAZ2B, DGKZ, ARHGEF39, EEF1D, PSMD1, TMEM98, CCSER2, DPYD, C11orf58, CSPG4, EGFL7, RPS19, HSPB6, NME3, CAPN2, TCP1, PCDH12, PARK7, KCNJ8, ADA, PGLS, UTRN, NRDC, EWSR1, TLR2, ERG, HOMER3, SGO2, SLIT3, ARHGAP42, NOSTRIN, BCAP31, C5AR1, TEAD2, FBXL7, C7, PPP1R15A, IFI35, PSMD13, MAP1B, SPARC, EFEMP2, YWHAH, LRRFIP2, JTB, HCK, WDFY3, CRIPT, PTPRD, TBK1, WIPI1, SLC22A3, ABLIM3, CHD4, MRTFA, FNBP1, ELN, GRINA, SNRPB, PRKCB, GARS1, ENO1, HSPH1, CDA, SNRPF, AKR1B1, FGR, TINAGL1, TAF15, ATG3, CUL3, THSD7A, SBF2, SMOC2, TLR4, CD53, AMOTL1, ZYX, RBBP4, CTSB, EIF3H, SIL1, MIB1, GUCY1A2, KHDRBS1, AHCY, GRAMD1A, SOCS3, CDKN2D, CCNG2, SMOC1, CALD1, THRA, BCAR1, RASAL2, DOCK2, PDLIM7, CAPZA1, RPL36A, SYTL2, NDUFB4, SPI1, SEMA6A, EML4, MAP4K5, SNRPD3, PARD3, MRC2, CENPC, MAPK13, XRCC5, CCM2, SH3GLB1, JUNB, VWF, EIF4B, IRAK3, TPT1, GRB10, NENF, POLG, DZIP1, UBAC1, ITM2C, SMARCA5, PKDCC, PRDX2, SKAP1, SETX, TMCC1, NSMCE2, CMTM3, KRT10, RESF1, GPC3, PRAM1, COPS9, MNS1, SLC25A5, IER2, TIMP2, SEC24B, AOAH, SRPK2, FSCN1, CTSH, MGAT4B, TKT, FLI1, CARD10, RPL13A, TRIP6, KPNB1, CASKIN2, HHEX, UPP1, PRSS35, GDI1, FAM167B, TLN1, CCNL1, PCNT, DOCK8, TJP2, DSE, ELMO1, MTCH1, TBC1D5, LMNB1, PRKDC, MYO9A, ERP29, SQSTM1, TNRC6B, RGCC, THBS1, ANKRD44, FAM91A1, IMPA2, ENSA, ZFAND5, TRPA1, HDHD3, NASP, IL6R, IFITM5, KDM3A, MMRN2, TMBIM4, RIPOR1, GRB2, ARL4A, SHANK2, TMEM131L, RRAD, NR2F1, SRPX, PPIG, CDKN2C, TNXB, FSTL1, ARAP1, NONO, SHANK3, LTBP4, SMC4, ISG20, SEC61G, HDAC7, PSMC1, ACP1, MSL1, CKS2, ST6GALNAC3, MRTFB, CCDC34, NREP, CCDC152, PICALM, TMF1, DDIT3, MARCHF3, RPL15, REXO5, AEBP1, NCF1, TBX1, TM4SF1, CCT2, KNTC1, NOP14, NDUFC2, FAT1, KMT2E, IGFBP7, TCF21, RPS2, JAK1, GJC1, CCDC88A, CLSPN, LAMTOR3, ELK3, MAGED2, TOPBP1, IGF2R, PTN, SERBP1, SH3KBP1, MFF, NUTF2, RPL27, NIPBL, ENAH, COL4A3, CHST11, BBX, ACTR8, KIFC1, PPP1R3B, GADD45B, ASTN2, VASN, CALM2, HVCN1, AKAP12, SEPTIN4, PCNA, CFI, AP1M1, EEF1A1, MAP3K5, PHYHD1, PABPN1, BAG2, PDS5A, ITPR3, CORT, RPL35A, CPQ, RPL36, WASL, TANC2, TMED9, ROBO4, RALGAPA2, DCLK3, UQCC2, PLOD1, HMG20B, TPD52, VSIR, TUBA1C, CCND1, ZBTB20, PURA, C6orf120, ARHGAP10, HMOX1, MMP14, PSMC2, PNRC1, CA12, NSRP1, OGT, HSP90AB1, RNASEH2A, RPL9, CYTH1, EHD1, SARNP, PLS3, ERP44, DBN1, SDF2, FOXN3, STIP1, HAUS5, KDM5B, RPS7, DACT1, FOXS1, TNS2, SLC25A4, MARK1, MYH9, SGCE, AHNAK, ATP2B1, YPEL3, CDK1, HERC1, COL6A1, PARD3B, RALGAPA1, MARCKS, ITGB1, PTPN1, HNRNPK, ZFC3H1, RGS18, IL18, PLXDC2, RBM39, MCAM, ATP9B, FARP1, MEN1, HINT2, RCN3, NPR2, NPC2, PA2G4, ABI3BP, MYO1F, ARF4, LRPAP1, ADH5, MCTP1, ARMC10, SLC16A3, FLOT1, SRPRA, SEMA3A, TUT7, EEA1, UBE2D2, PRRC2C, FNBP1L, KIF23, GPX1, RAB11B, CLIC4, GALM, FILIP1L, YWHAQ, SAP18, NUCLEOLIN, BZW1, APPL2, PMEPA1, ACTA2, TBC1D23, COL5A3, AP3B1, RASGRP3, HNRNPF, GSN, CAPZB, NIBAN1, NAALADL2, PAIP2, RPS26, GTF2I, EIF4G3, OBSL1, ARAP3, CACYBP, CXCL10, EFNA1, MYO1E, KCTD11, MBP, TROAP, STXBP1, VCAM1, DOP1B, ZEB2, DPYSL3, ATP6V1G1, UBXN4, RBM5, PDCD6, FGFR4, CHD9, PDE2A, ZC3H13, ADAMTS2, DNMT1, RRM2, PXK, GLO1, EMC1, CRIP2, LTBP1, SNX3, CYB5R4, SERPINE2, KDR, USP11, TNIK, USP15, CAVIN3, LCK, DOCK4, ACTR1B, SPATS2L, LCP2, SPC24, ARHGAP5, NDUFB9, SELENOF, TTK, COX7A2L, PSMA6, NDUFAB1, LAMTOR5, CKAP4, RPL28, ISCA1, EBAG9, FAM204A, TFPI2, GPBP1, SEC31A, PPP2R5A, DUSP2, TCEAL9, MIS18BP1, ILF3, LMO4, NFIB, MYO10, KCNMB1, NCAPG2, TRA2B, ABLIM1, RPS27L, HMOX2, NDUFAF3, PLEKHO1, FBLN1, LRRC17, CDC42BPB, MNDA, ECM1, BLTP1, NICOL1, STON2, SMAP2, MYCBP2, SMARCA4, XRN1, C1S, COX4I2, ITGB5, HYPK, RBM8A, SKA3, MOGAT1, SMC6, PAWR, SAMD9, USP3, DTX2, GPHN, XPO6, UBE2H, WDFY4, EGFLAM, TOP2A, C3orf70, FBLN2, PLSCR1, RPS5, ENG, MATN2, RPL6, SORT1, GARRE1, SON, UBA52, H2AC21, RNASET2, ISLR, TMEM59, CSF3R, SRSF5, DDAH2, ATG16L2, RAB1A, FHL2, NDUFB5, VAV1, NELFE, RAC1, TRIB1, ECRG4, ACE, AURKB, SERPINF1, CSPP1, ILK, UBA1, RCN1, COL1A2, ADAMTSL1, CAP1, ARPC5L, PTPRE

Column: ADVS-12-2413819-s001.xlsx-Pancreas-gene
Genes (338): RESF1, SRPRA, RPL23, RPL36A, BHMT, EEF2, FBLN1, HSD17B2, RPS10, AQP9, RPL27, ERO1B, CFTR, PRPF8, RPS14, PDIA2, CHID1, RPS28, RPLP2, CCNL2, RPS13, CPB1, LUC7L3, PCSK2, SLC39A5, SLPI, CD44, EIF3F, INSR, INS, CACNB2, RPL13, TTR, PSAT1, PENK, ST7L, TFF2, SAT1, CASP9, CTSS, ITGB1, ATP1B1, GJB1, AHCY, TUBA1B, APP, NUCLEOLIN, RBPJL, TBC1D8, DSP, ZBTB16, TOB1, NR5A2, DDX17, EEF1A1, RPL12, CRELD2, CANX, ALDH18A1, CLU, CLDN4, LAMB1, ZBTB18, FGFR1, GOLGA4, CPA3, STXBP5L, CCT2, RPL35A, BPTF, RPL24, BAZ2B, PNLIPRP2, LAPTM4A, RPL4, CTRC, HSPA5, TOB2, SNRNP70, CADPS, JAK1, SPARCL1, TSPAN1, TALDO1, SYNE2, SEC11C, NME2, GATM, SDHA, TMEM59, CLDN10, PNISR, ATP5F1B, EPCAM, SLC14A1, PAX6, MCOLN3, SPCS3, RPL13A, CEL, CHI3L1, MKNK1, IQGAP2, SNAP25, MESD, CDC50A, HSP90AA1, CLDN7, GCNT3, FAM107A, SEC63, EIF1, VCP, PDIA6, PRXL2A, RPL15, KRT18, RPS6, ELAPOR1, PRPSAP1, NIPBL, AGR2, TMBIM6, ALDH2, HDLBP, RPL37, ANXA4, GLS2, C8orf89, SLC16A11, ADRA2A, PTPRC, LUC7L2, CNDP2, SEC62, PAH, GCG, MTCH1, SERPINI2, QARS1, APLP2, SLC20A1, FKBP11, PFKFB2, CXCL12, PIGR, ELF3, TMED9, MORF4L2, CD81, NFKBIA, RRBP1, TCEA2, CTSB, BTF3, SPTBN1, ATP5PO, ASPH, TUBB4B, HEPACAM2, SRSF7, SSR4, HSP90AB1, RPL28, MLXIPL, SRSF6, RABAC1, GOT1, BCAT2, CAT, ALB, RPS11, MGP, RPL6, TSPAN8, HSPA8, COL6A1, RARRES1, ENPP2, CALR, CCKAR, PKHD1, PRDX4, RPS16, MYO5C, ANKH, AHNAK, HSP90B1, ENO1, CARTPT, RPS20, PABPC1, SRSF5, ONECUT1, ATP5F1A, MPZL1, COX4I1, RPS7, KRT8, PEBP1, SERBP1, SLC4A4, EZR, C6orf62, CKAP4, PNLIPRP1, GPCPD1, HOOK3, RBM5, SLC37A2, VMP1, SST, EEF1B2, JTB, C1R, CALM2, EIF3A, KARS1, LAMP1, XBP1, EEF1D, SUCLG1, EDEM2, NANS, CPE, UBB, OAZ1, P4HB, PABPN1, KCNJ15, TMED3, RIMBP2, DCN, UBXN4, FAM3B, HNRNPK, NUCKS1, CADPS2, JUN, EEF1G, HLA-DQB2, RPL29, EIF3D, CPNE3, RPS5, DPT, RPS12, TSPAN3, CHGA, SPOCD1, PDIA3, SND1, ARMC12, RPL19, CLPS, RPS9, EIF5, MAN1A2, SLC25A4, C7, ALDOA, IGFBP7, EIF5B, CPA1, RPS23, RPL22, RPS19, PNLIP, CHCHD2, SF3B1, TXNIP, ANXA2, KRT7, KLHDC2, SSR2, GRN, LGALS2, PPY, CELA1, RPN2, HADH, ZC3H10, LONP2, CBLIF, TPT1, PKDCC, KLF5, SLC25A3, RPL10A, SNX5, RBM39, DIRAS3, NPC2, PRKCA, NDUFB10, PSAP, AKAP9, SRGN, NDUFS2, KRT19, ABCB5, PCDHAC2, SORBS2, CCT7, CSDE1, RPL7, RBM25, TRIP11, CUZD1, RPS26, SPINT2, ANXA1, RAN, SLC30A8, RNF8, DUS1L, GSN, RPN1, LAMB3, CD63, ARGLU1, ERP27, GMDS, CFI, EIF2AK3, GATA6, C1S, PAM, ATP1A1, CFB, CCT4, DDR1, DDX5, RPL9, DSCAM, RPS2, LAPTM4B, SPP1
